Source: Rummagene, which extracts columns of genes from supplementary tables. Genes are given as human symbols even where the study used another organism, and not in the table's order.

Genes (1945): SLC6A12, MT1X, PAGR1, EFR3B, PRR7, CPED1, ANK1, VCP, ECSIT, JAG2, NCKAP1, CLCN4, NFKB2, FGF14, TPSG1, GPX2, DEPDC5, B4GALT4, ATP5MJ, CEP164, TCF4, OCA2, FHOD3, PDX1, ADPRM, FKTN, SEMA3G, ENTREP1, CLCA1, TGIF2, PPP1R7, ATP6V1F, TIMP4, ITSN2, CEBPE, WHRN, RNF114, WWC3, COL4A1, LY6D, MSLN, ZNF286A, MGST2, WFDC1, PPM1A, WFDC2, ZCCHC24, CXCL14, TMBIM6, DHRS1, AKIP1, ECI2, EXOSC4, GDF15, HCAR3, CD200, HGH1, NEDD4L, NET1, NFIB, YME1L1, TAGLN, PAM, DHX35, TIPARP, MBOAT7, YAP1, SRSF1, EI24, SFRP4, OVOL3, MBD1, GAS7, NOL3, ZNF606, GALNT12, TIMM17A, RGS12, SUOX, ELN, CCL25, CRISP1, SALL2, TNS3, CYREN, KCNN1, GALE, RXRB, MYLK, PYCR1, NFATC1, UFD1, SH2D4A, BTG4, ARMCX3, PRELID3A, DENND4C, FERMT2, HILPDA, SLC12A5, SLC22A8, CLIP1, SRPK1, GCLC, RAD1, GLUL, PROS1, BTN2A2, PSAT1, LRFN4, JPT1, MFSD1, FAN1, MTSS1, CEP131, RAB38, ARMH3, HLF, TOR1A, INPP5B, WWC1, CDKN1C, CYP2C18, LGALS8, PURA, ITGAX, HGD, PDE2A, ABCA1, SZT2, FES, PYGM, DIAPH2, PECAM1, WWTR1, IFNAR1, G6PD, CORO1B, SLC3A2, GFOD2, SWAP70, REG3A, ARSL, ZMYM2, CYB561D2, PSMB5, PAPPA2, MAN2A1, NDUFB3, NCSTN, ZNF232, ADA, TBC1D2B, NCOA1, KCNMB2, SLC6A4, RHOBTB1, CEACAM5, PC, RNPEP, CHST11, F12, SKP1, GLTP, SLC5A5, SREBF1, IFT20, MACIR, PSMD14, MYL6B, IER2, CAPZB, GTF3C1, CRK, ARHGEF7, ATG13, PIP5K1B, SKAP1, NLRP1, ACTN2, PLEKHB2, PTGS1, ACTL7B, WDTC1, ATP5MC3, ASL, ZBTB43, MRTFA, MT1HL1, WIPI1, FST, BICC1, VRK2, REXO2, RENBP, DNAJC10, VPS4B, CYP2F1, ZNF518A, GPX1, RIMS3, SMARCA1, MSMB, MB, MAPK7, KLF5, TMEM59, LGALS1, PSD3, PREP, P2RY4, UQCR11, HDAC5, CD63, HSPA1L, QRSL1, DEFA4, FCHO1, RBM12, PON2, JUNB, CALB2, SOD1, MYBBP1A, HK2, GEMIN2, PYY, BAMBI, MMP10, SEC31A, PLAT, HADHB, CLDN17, PRKAR1B, ITGA8, STAB1, ARRB1, ZNF222, AZGP1, CA12, RRP12, GATA2, SSR4, GPR153, ALAS2, HNF4A, PCNT, NRGN, POLR2K, SIRPG, ARPC2, SEC61A1, ACTL7A, IL4R, COX7A2, KLHL11, TCF7L1, MDC1, B2M, CSF3, RPIA, NFKBIA, AHI1, PRAF2, JAM2, PTK6, FBXL7, ATP2B4, GLDC, SDC1, CHST12, ADD2, SOBP, TTLL12, BCL11A, SLC29A1, CAPNS1, EIF3M, GFRA2, CD80, DDX28, HINT1, P4HB, SNX1, GIGYF2, IRAG2, NDUFA1, PTPRH, DTX3, TMPRSS3, ASPH, RPUSD2, TAF5, SIRT7, ASAP2, SNED1, HEMK1, PNN, COMMD8, SLC7A8, GAP43, NADK, ITGA10, ZFR2, CSF2, ANKRD40, ZNF862, CYP2A13, PHIP, WASHC2C, SLC17A5, TIMP3, CD55, ERGIC2, PID1, PAX2, LRRC61, DISC1, EN2, FAH, AXIN1, FAM193A, GPRASP1, PCDHGA9, KAT8, TNPO1, TIMP1, GAPDH, NIPBL, CYP2A7, DTYMK, NTRK3, TPT1, BSPRY, SULT2B1, EFNA3, BLMH, TXNL1, TSPAN1, SERPING1, CNIH1, SEMA7A, ADCY2, TMPRSS4, CUTC, ATP6V1D, IDH3G, ANXA6, MOGAT2, FZR1, FBXL8, VPS13D, CSTA, SIVA1, MLEC, TPD52L1, SLC28A2, CXCL12, TALDO1, SEC61G, CCDC33, GAB2, PIR, PLA1A, ACAA2, EFNA1, RUNX2, ABAT, ZC3H14, IGK, MTREX, GUK1, CYP27A1, ASRGL1, HBEGF, TNFSF8, CDKN2C, TESMIN, DCBLD2, PGM3, AURKC, CDSN, SHANK2, CASP10, GNG7, PHLPP2, SAMD4A, PRKD2, ASCC2, KAT7, LY86, PIK3C3, OPRM1, ZNF764, MECOM, UBL3, C3, XPNPEP1, DDX23, VDAC1, STXBP1, AGT, GNAZ, ZNF609, CENPB, DR1, ADAMTS13, VAV1, TJP2, NRG1, EFHD2, CAP1, PVRIG, IFRD1, TLE1, AMMECR1, ACADVL, DDAH2, CKB, PEX14, ERCC4, MAFG, CA9, APH1B, C11orf24, FBP2, OR7A5, MUC2, ABCC1, SORL1, BCKDHA, PARVA, DENND2B, BCL2, MASP2, PLPP1, HS1BP3, TNFAIP3, NCR1, CHRM2, NINJ2, MTCH1, ITGB2, STX10, NCAPD3, SH3BP5, SRPX2, IKBKB, S100P, PAIP1, BMX, BRD3, TBC1D15, SLC16A1, SNCAIP, SERPINB13, FA2H, DIAPH1, U2AF2, LMAN2, HDLBP, CEP15, RANBP1, PPP1R1A, GALNT7, GFPT1, PHLDA1, MBD3, CREB3L1, CROCC, PRDX4, TBC1D9, TKT, BSDC1, FAM110B, ZNF175, DHRS3, GSR, MYO15B, NKX3-1, ITGAV, IL17RB, SEZ6L, FAM114A2, ISG20L2, ELK1, CYP2A6, PGD, AKR1C1, ALCAM, ARHGAP33, INHBB, ABHD5, SYT13, PLA2G6, APLP2, IKZF2, NFE2L2, CHMP2B, TOR3A, NEUROD6, CHST4, LYZ, SHB, GYPB, PAX1, CAPZA1, HNRNPH3, SCGN, SNX19, IMPA2, MCM4, PTK2B, GNAL, TFEB, AP2B1, SLC7A7, NR1I2, UBE2A, KLHDC2, BCAS3, ASIC1, MRPS10, MAPK9, SACK1E, PLPPR3, CLEC10A, TLE3, TBXAS1, ATP5F1C, SERINC5, SLC28A3, BACE1, SYBU, ERG28, CEACAM3, PDLIM4, ZSCAN31, UMPS, IL13RA1, ADARB1, GALNT3, SEMA5A, KLC2, WWP1, AACS, ANOS1, CYP46A1, TRAP1, TMEM97, FOLH1, TFF1, HSPA2, HDAC1, CPT2, LSM1, AIP, KIAA0040, GRHL2, TCN1, RSU1, MUC8, HTR1D, PPM1F, AKAP13, PLAGL2, CLTA, RAB6B, FLT3, TSPAN3, GPC3, SLC30A1, TIAM1, TK2, HDAC2, TSPAN7, CDCA4, PBXIP1, ZDHHC3, SIGLEC15, CPA3, DMAC2L, YTHDF2, SET, GADD45B, GINS3, KCNMB1, HIGD1A, S100A6, GMNN, TULP3, AKAP1, MT1E, SELPLG, PLCH1, NRIP1, DPP6, TENT5C, POLA1, ST3GAL4, ZNF239, GOLPH3L, ARHGEF10, TPD52, NT5C2, ENTPD4, RNF167, MPRIP, ACTR3, DRAM1, MLANA, FCGR3B, ELSPBP1, APP, ITM2A, DHRS9, GTPBP1, ADAM17, NFATC3, ADNP2, PCDH7, NACAD, CHAC1, ZFP36L2, KLF4, GFPT2, AFF2, PI3, NSMAF, CD9, LAS1L, TSC22D3, KPNA2, CFLAR, RGS10, NCAM1, GSTK1, EGFR, TENM4, ATP6V0E1, GCLM, ZMYND8, COPB2, CASKIN2, NR4A1, ZNF93, FKBP1A, DHODH, NR1H4, LZTS3, EFHD1, KLF12, IZUMO4, SAP30, PRDM2, ARHGEF38, HTATIP2, PACS2, CRY2, TRPM3, SCD5, PRODH2, FMO1, C1orf21, KRAS, FTL, KLRD1, TMEM242, PPP1R16B, PRDX2, SERPINB5, ATP2A3, GSDMD, KCNC3, MACROH2A1, SSB, GAS6, SPEN, RGS4, SH2B3, SOX4, CAPN9, SLC19A1, OPTN, MKRN2, ZKSCAN1, POM121L2, SAT1, GP2, USP32, FAM162A, MTFR1, SNTB2, PGK1, TMEM184C, NANOG, GFUS, AVPI1, BRF2, VAC14, TM9SF3, AMPH, LAIR2, SH2D1A, SH3TC1, SLC17A3, ENO2, DDX17, SPAG16, BYSL, OSBPL3, CLSTN2, RSPH14, ADAT1, ZNF174, HEY2, SNAPC4, KIF21B, TUSC2, TMED2, XDH, GALNT1, LAG3, RIOK3, RCVRN, CCN1, SOCS1, INPP5F, PRR36, TCP11, TPSB2, GIT2, SSX2IP, CCND1, CAPN2, LAMTOR2, HHIPL2, GLS, KRT76, TXN, LARP4B, RAD51C, CHI3L2, SERPINA7, HDGF, COLQ, SLCO2A1, MUC5B, PLA2G2D, CTTN, CSK, MOSPD2, MAP4, ATP6V1C1, SIRT3, ZXDC, RAP1GAP, TGOLN2, NDUFB4, EPHB1, CNR1, SUV39H1, LPAR2, UPK1B, IBTK, RMI1, BTG1, CHTOP, ZNF443, COPE, MBP, RPN2, NELL2, DYNC1I1, PEX11A, MAEA, PRPF40A, DNAJC15, DERA, SETBP1, ELMO1, POLA2, DSTYK, ZNF211, OR1G1, LPIN2, ZNF3, GMPR, DZIP1, SLC17A7, IQSEC1, AP1G2, ACSL3, GORASP2, UBE4B, KCNJ6, CIZ1, UPF1, C1QBP, KCNE1, RAPGEF6, REG1B, PPP5C, HTRA1, DND1, LAMP2, THSD4, RPP25, ALDH2, FKBP3, MTHFSD, CELSR3, AP2S1, C14orf132, FAM114A1, BZW1, ECEL1, CHKA, CES3, ABI2, DHRS12, CFP, AMIGO2, WNT5A, BTRC, KDM8, GPR107, ABCA4, LMO3, HOXB5, CX3CR1, GMDS, ULK1, ALDH1A3, PPFIA1, SRP9, LEPROT, EIF2AK3, TM2D1, BTF3, NUP98, DPP4, SMURF2, COQ3, TMEM45A, SCN2A, NSUN3, ATP13A2, CCDC181, DNASE1L3, SPINT2, CDK13, EVC, PIP, TRANK1, A1CF, TMCC1, SLC12A3, GLYAT, PPM1E, CRHBP, HAL, COPZ1, ZBTB25, CDC42EP4, SLC29A3, CNOT8, SFRP1, RRH, NDST1, GGA2, ZFTA, PCK2, BRPF1, SUMO4, PIK3CB, ADAM28, TNPO2, CD44, CX3CL1, CDC42, LAMTOR3, YWHAQ, ASAH1, CTR9, FMO4, SLC66A2, SPTAN1, LAPTM4A, SMPDL3A, FAM13A, PDGFC, NOS2, RAMP2, SCD, PMM1, CTNNA1, LST1, GHITM, RBM48, DSTN, ATP6V1A, MBOAT2, H2AC14, KLRG1, UBE2J1, RBM5, SPAG4, FGF18, ATP12A, FUBP1, P2RY13, AP3S1, TENT5A, SYNJ2, CRP, SOX2, FGFR2, DYNLT1, USE1, KEAP1, MT1H, CLDN8, CLDN10, NCBP2, KIF3B, CYP4F3, GH2, UTP25, NPAS3, MR1, SPCS1, RAB11A, MAOB, C8B, PDIA3, FUT3, RAMP3, CARS2, PPP1CC, ANKRD12, FXYD1, LDB3, SYT2, USP46, ADAM20, LRRFIP2, MYL1, BZW2, AQP3, PPARD, GLG1, CRB1, LPIN1, ARHGAP4, RNFT2, TICAM1, FLNB, TSPO, MET, ANXA3, PSCA, CNNM1, GCGR, APBA2, TMED10, PCSK1N, GTF2IRD1, GCNT3, ANXA1, MYOF, MICALL1, PTPRT, HES1, LRRC8D, FKBP11, RAC1, BEX3, CAPRIN2, KCTD13, OGFOD2, RAB5B, SLC2A9, MALL, ATP6V0C, TNFSF13, STAT4, LYL1, CHRNA2, CNPY2, LRRN2, MED31, SAYSD1, RNF41, CDC14B, LAMP1, SCGB2A1, ZCWPW1, RABL6, SLC26A2, HCCS, PARD3, BHLHE40, SLC1A1, FAM107A, SLC2A1, GNPTAB, P3H2, ATP5PF, TNKS, RAPGEF3, IPO13, PFN2, KIF1A, PPRC1, CNTF, HIVEP3, PRPH, RDH16, FSCN1, ALAS1, RASIP1, SFTPC, MYO6, FRMD4A, TMEM123, TFAP2C, WNT5B, TNFSF4, NUP62, CORO2A, GSTM3, DICER1, FBXO21, NEBL, HERC1, TXNIP, EIF1AX, VIM, UBE2N, GLS2, CSHL1, HESX1, FUT4, IDE, PRSS12, APPBP2, RCN2, PLAG1, DLK2, SPINT3, FAM117A, SHMT2, GID8, GYG2, AKR1C2, ADAMTS2, POF1B, ARPC1B, FAM174B, HAUS5, UQCRQ, FZD1, SORBS3, ERAL1, HBE1, SYNGR1, METRN, TRMT2B, EFNB2, BRCC3, AKR1B1, PDCD6IP, NTSR2, CTNNAL1, CLPX, COX6A1, ZC3H3, FPR3, HERC5, PML, ING1, HNRNPA2B1, AURKA, ATP1B1, LAPTM4B, LMAN2L, NBL1, GSTCD, AKR1B10, RBM19, RAB15, CD40, CORO2B, ADH7, SCP2, HPGD, SLC35A2, PIEZO2, TMEM14A, CIB1, PABPC3, DSP, MS4A1, ARF6, BICRA, SLN, THOC5, ZFR, EEF1A1, CABYR, PIH1D1, PPP1R14B, ATXN7, HSPB7, MTMR3, ZNF335, CCR2, FOXA2, CCPG1, ZNF202, MEGF6, PCBP3, PATZ1, MYDGF, ME1, FLOT1, HPSE2, FBXO2, KIF13A, ZNF614, PYGL, BUB3, ARPC3, H2BC12, RNASE4, VAMP3, KAT5, MIA2, STOML1, CENPM, CTDSPL, GYPC, PPP1R2C, RRAD, TACSTD2, ASIC2, CEP41, UCP2, BSN, HOXA10, RAB25, ZKSCAN3, CTSC, FTH1, XBP1, GNB1, ZBTB16, EPHX3, SLC13A3, MSR1, CACNA1A, NPRL3, PSMD9, ARHGEF3, GRIN2B, MC5R, SLC6A16, CBR3, MALT1, YWHAB, AGR2, MKRN1, PCBP2, SYDE1, MYO1D, ODF1, HDHD3, EEF2KMT, MID1, MRPS35, AHCYL1, ATP2A2, CIB2, BLVRB, VOPP1, CANX, MAT1A, MUC5AC, SURF1, MITF, EPB41L1, CDC14A, STK24, PLCL2, MAGED1, TAF7, DHTKD1, TRIM68, MGMT, SLPI, ACR, CASK, TUFT1, KCNJ2, MGLL, NDNF, ZNRD2, ELL2, LMOD1, CTSK, APOH, IGFBP3, ZC3H7B, CDC5L, RAE1, BMP5, GZMK, SCN3B, CCND2, AQP6, DHX58, ARL3, LAMTOR5, GNE, ZNF354A, TNFRSF1A, RNASE2, KANSL3, CD40LG, KCTD12, CDH16, SLC25A12, MARCKS, NPEPPS, SRRT, SVEP1, SYNGR4, HNMT, PDIA4, STEAP3, FAM50B, PPFIBP2, KBTBD4, CDX1, CDH18, RCC1L, HEY1, HOXA5, TBCE, ADAM9, RAD23B, PTPRM, U2SURP, C6, LY9, KTN1, LILRA6, GABRA5, BLTP1, TGM3, DGKA, LOXL2, TXNRD1, MPDZ, CRISPLD2, CYFIP2, SGCD, ISLR, NR1H3, PLCB1, OSGIN1, RNASET2, MT1G, DCAF15, SMC6, ACTN1, ZNF337, KRT8, CBR1, CSNK1A1, CLASP1, LRP1, ZBTB7A, TMSB4X, GSTA4, FNDC4, NPFF, KRT14, DCTD, WLS, ULK2, MPC1, RPS6KA6, KAT6B, JMJD6, RGCC, LYPLA2, HIF3A, ALDH3A1, AXL, FUS, C11orf58, NOX1, ELF1, CRHR2, ALPG, PRKAR1A, TMEM165, KDELR3, PINLYP, SEMA4G, FANCA, CPT1A, POPDC3, STN1, ANXA2, IL16, AGL, CD83, EZH1, FAM234B, DOCK6, MAP3K14, PHKB, MYO15A, KLHL26, EMC3, GABARAPL1, PTPRN, LMX1B, MYBL2, KDELR2, PPP2R5E, FBXO17, LPCAT4, DEPP1, OSER1, ZNF467, KCNF1, SPOCK1, RYBP, AMT, SIX3, PANK4, ASXL1, DDIT3, SEMA3A, EFCAB6, GNS, WDR25, PRSS3, GSTZ1, TFF3, BAALC, DEFA5, CKAP5, NAV3, DAG1, CAMK1G, IDH1, USP9X, NAA60, YBX3, FUT6, SHISA6, BCL2L13, MUC1, FBXW4, CD1B, TNS1, PMM2, PRKAG2, ST8SIA5, MVB12B, DYNC1I2, BRD2, HMGB3, PLIN1, RBP1, NIPA2, IL1RAP, SLC35A3, NDUFA8, GRM5, NAE1, CCN2, TNFRSF4, LSAMP, CDK2, CYP1A1, BCS1L, UBE2I, ANO10, SLC35A1, ATP1B3, TTC39A, BCL6, TSPYL2, TBC1D16, PARP16, ATP6V0A4, ITGB1, SIRT5, INHBC, FLI1, NEMP1, PCDH17, GULP1, GPD1, MED12, MT1F, RHOBTB3, RNF115, KLF6, ATPAF2, PFDN4, ABCB6, SLC14A2, CRLF2, QKI, GKN1, PHF21A, NCDN, SIRT6, CHRDL1, CSPG5, TSEN34, TRHR, MAP3K20, ITPR3, XRCC3, RPS6, IL5RA, MANSC1, TOB1, OLA1, WBP1L, DPYSL2, RHOH, SOX9, SLC67A1, MTMR6, WNT4, CHRM4, DECR1, EIF5A, STARD13, ANXA7, CFL1, TSPYL1, MST1, GAB1, PRKCB, VPS54, RGS5, BAZ1B, NPY2R, LGR5, POMGNT1, PTDSS1, WNK1, MECP2, OR1D2, VEGFA, PCDHB13, TACO1, HRH1, CTSB, TNIK, NDUFC1, ZBTB44, ACTR1A, NPDC1, MME, GANAB, RRAS, CGA, BACE2, THOC7, SEC31B, TFG, CSF1, PPP1R15A, GRK3, TENT4A, MXRA7, PLXND1, ADGRA2, UGP2, SCNN1A, CYP1B1, SAE1, SLC36A1, OR10J1, EYA1, IFIT2, ASCC1, KIAA0319L, CD1C, SCGB1A1, H2AC6, SPTBN1, PTPN2, TTC9, CROT, MTDH, RGN, RGS2, OR1A1, NCKAP1L, MUC13, PAFAH2, SOX21, MT2A, CASP3, AIF1, MAP2K5, ENO1, EGR1, UCHL1, ADD3, PTPRE, SULF1, ELF4, PALM, PRKCA, GRB7, GALNT6, MYL12B, GSDME, POLE2, ZNF282, MAVS, ADAP1, ASTN2, PARVB, SLA, BCAT1, RBM3, SEC14L5, FXYD3, B4GALT1, GCK, SLIT2, CALCOCO2, SERPINA1, VNN2, LLGL1, ITGB5, LGALS3, TMUB2, OAT, SPTLC2, KCNJ1, CDC50A, SLC20A1, SLC24A2, COL9A2, CFAP74, PKD2L1, BECN1, CDK14, KRT10, CPNE3, SKIC3, PRKX, EPOR, ETHE1, UQCC1, MCFD2, GLB1L, PSAP, MT3, SLC37A4, EPB41L5, GPR143, OGA, GID4, NPAS2, HK3, B4GALT5, TRIB1, SPIDR, PDE4DIP, PLXNB3, CBX5, NDUFS1, CD28, CHST7, VPS37B, CCNC, NSD1, ZNF24, TWF1, KRT35, TGFBI, HFE, CTSS, GRK4, CYTH4, DPYSL3, TBPL1, AKAP8, COX7C, PLCG2, MAPK13, AKR1A1, CCT8, ACSS3, ACTR5, AMPD3, TAS2R14, BMP1, CLDN7, GOLGA2, MBD5, SFI1, SLC27A5, PDE8B, CD24, MSRB1, COX5A, PTCD2, PHC2, GPC4, IFT25, CTBS, CEACAM6, TNNT3, TMSB4Y, TMEM63A, RFTN1, MCF2L, BIRC5, GHRHR, GLRB, CD84, NCOA3, NEU1, MAP1A, C4BPA, NEK11, RUNX1T1, WDR55, SLC6A5, TESK2, GYG1, P2RX2, CYP2E1, KIR2DL2, TSPOAP1, NPM1, EIPR1, CEMIP2, ITM2B, DGKQ, PHC1, GRIN1, RHOA, SLC8A2, RANBP6, PGAM1, CIITA, COL6A1, STAG3, LASP1, CDK5RAP2, DNAH3, CNPPD1, TOM1, AQP1, APOC1, RALYL, GPR176, HEG1, ATP10A, GDPD5, RAB8B, NR4A3, FABP6, SCNN1B, NIT1, PHTF2, ABHD4, AK1, RAB3B, CANT1, ABHD2, ELAPOR1, EMC9, CXCR4, TEKT2, TOX4, WAC, POLR3D, PARP4, NKTR, TMED3, TLR8, SIRPB1, PAWR, LIMK2, STAC, GPI, LMCD1, JTB, CST3, STX2, RSAD1, METTL9, HOXB7, ACKR5, RAB3GAP1, NT5E, LAT2, GEM, SLC6A6, KCNJ14, SNRPG, WDR7, S100A10, YIPF1, COL4A6, ATP6V1G1, INPP4B, HMGN4, ANG, DNTTIP2, SGSM2, TPGS2, SPAG9, SUSD4, H2AZ2, SLIT1, ESRRG, KCNA2, PIK3R3, CA8, CHST10, PASK, TJP3, GOLGB1, GGA1, SULT1A1, TNPO3, CPSF6, SHROOM2, POLQ, B4GAT1, CHST3, MED6, NRF1, CTSD, PPP1R2, FABP4, ADRB3, CDC37, TMBIM4, ABLIM1, FHL3, POLR3C, ALDOA, THBS3, SSH1, SLC24A1, MAP3K12, SMS, SCMH1, LPCAT3, REPIN1, RAC2, RBMS2, EIF4G2, DMXL2, YEATS2, DIP2C, CCNG2, LYPLA1, ARSB, PER2, GDF9, ADCY1, NFYC, DNAH2, CD27, EIF5B, TCEAL9, GOSR1, BTG2, GAREM1, PPP2R1A, CBLB, SIX2, PTPN21, LMNB2, FSTL1, TBC1D9B, TTC22, IRS2, ACHE, TMPRSS5, ACVR2A, NCAN, ZNF134, ATF7, CISD1, CYB5B, STRADA, CHRNA1, SLC6A2, CHP1, ANAPC5, CTXND1, CLN8, PARP2, FUCA1, CD151, MTAP, TFE3, MOB1A, NUAK1, SPDEF, MKLN1, SV2A, ATP5F1E, RECQL5, TUBB4A, INSL3, TSPAN15, NSUN5, CTLA4, TSHB, GJA4, PDE4A, SCN5A, LIMA1, MYO19, AKR1C3, COXFA4, EP400, CNR2, STOML2, DEFB1, DUSP2, SNAP23, PTCH2, TVP23B, PTGES, N4BP2L2, TIMM17B, CILP, PTTG1IP, LTB4R, DTX2, CCDC28A, S100A14, SRP14, FAM53C, URI1, SSX3, SELENOF, MAP1B, COPG1, BCAS1, TRPM4, SYNPO, RNF10, POMP, ENOSF1, NQO1, PITPNA, POSTN, CCDC69, TAF6, DUSP3, OAZ1, USH1C, PRDX1, ADGRE1, HOXC6, DOCK9, CBX7, GSTP1, CCDC57, TRIM2, ACKR1, SCO2, AP1S2, CCDC92, SHFL, SH3BP4, CCR8, ALKBH1, ABCE1, PSMD7, TRIM16, ZRSR2, LRRC15, TPBG, VPS52, KIF5B, FECH, EFEMP2, MUL1, THUMPD1, SNRPB, TM4SF1, PLIN2, CEP57, FXYD6, SQSTM1, LSM14A, FOLR1, TFDP3, AOPEP, PYCR3, VPS35, TSPAN8, EMID1, TNXB, CFTR, CASP2, SLK, PRIM1, EPHX2, ADD1, PSMD1, PSMD11, IDS, ACVR1B, HSD17B8, ZNF706, MIER2, CYP2J2, PPP2R2D, MEGF9, VAMP7, MAN1A2, SCLY, HACD2, TMPO, TOMM22, RTN3, KCNMA1
Column: 41598_2019_54051_MOESM2_ESM.xlsx-S2_probe_smoking-Unnamed_7
Caption: that were significantly associated with smoking status and sex are shown in Supplementary Tables **2**  Supplementary Tables

Genes (86): DST, RIBC1, CD99, GAPDH, CA5B, OAZ3, SYAP1, ANPEP, TXLNG, PUDP, PNPLA4, FBN1, ITGA9, OFD1, EIF2S3, STS, KDM5D, NHSL1, TCP11, KDM5C, KYNU, TLE1, TRAPPC2, DEPTOR, PRUNE2, TUSC1, USP9X, SQOR, SMC1A, DUSP23, UTY, TMSB4Y, PRPSAP1, USP9Y, SGK1, ARSL, MSRB3, RPS4Y1, FKBP5, CCND2, CRISP2, SERPINB3, DDX3X, OOEP, ARSD, MDN1, GUK1, CWH43, TBL1Y, CTNNBIP1, EIF1AY, UBE2F, EIF1AX, SERPINB7, ZFX, RPS12, PLK2, EFHC2, AP1S2, MMEL1, ZRSR2, KDM6A, PDZK1IP1, UQCC1, KALRN, SYT8, PLCXD1, PIEZO2, GEMIN8, MAOA, CLTRN, SLC25A6, FUNDC1, CRYM, DDX3Y, ASMTL, NLRP2, MTLN, FABP5, CA8, RPS4X, ENO1, TPD52L1, POLE4, SLC40A1, RNASE1
Column: 41598_2019_54051_MOESM2_ESM.xlsx-S3_probe_sex-Probe_association_for_sex
Caption: that were significantly associated with smoking status and sex are shown in Supplementary Tables **2**  Supplementary Tables

Genes (468): AIMP2, ARMCX2, MYOM2, ZNF212, ENO1, ETV5, PPIE, LYRM4, CDR2L, ALDOB, ZNF500, TLE1, GSTA4, MID2, EIF5A, SERPINB3, RPL38, PUDP, CDC42, PAK2, SLC15A2, CYP1B1, GSAP, ACVR2B, CCNG1, RCBTB2, METAP2, UXS1, HMGCR, SERINC1, PSMB4, QTGAL, UTY, RPL14, SCD, LMAN2L, SOCS1, PHF20L1, INTS5, TMED1, COX5B, CYP2C9, USP46, MMP2, ZNF506, SLC25A6, DLAT, ZNF839, CTNNA1, LTBP1, RPUSD2, ZNF384, ATP6V0A1, ALDH6A1, CDSN, DDX3X, DCTN1, CTBP1, CPVL, AGPAT3, PYGL, PYCR3, CDC34, RNF126, WASHC5, CNTFR, MTAP, CPSF4, GINS3, ATP2B2, HDHD5, SEPHS1, IDUA, MED18, NSFL1C, JMJD4, RPL10A, NLRP2, DRICH1, DLG3, TFG, GALR3, STATH, ITGAM, FBXL2, PGP, TSPAN14, SCP2, HMGA2, OXLD1, SNAPC4, ATRN, MFSD12, NPFF, RGS12, BIN1, SCLY, HIF1AN, DUSP22, TYW2, SLF2, IARS1, BANP, ANK3, GM2A, POLG, THG1L, DDIT4, AUTS2, DDX17, RPS4Y1, OXA1L, ALDH3A1, FOXK2, PIAS4, GNAS, TBL3, PDE6B, MECP2, RAPGEF6, PARP4, TGIF2, SLC19A1, NCAPH2, UBN1, PRKX, SLC1A1, NSD1, AARS1, EEF1D, TOMM22, GALNT11, GADD45A, CCR2, AKT2, TRANK1, SUV39H1, ZC3H14, CEP164, DYNC1LI2, PRRC2C, GOLGA8A, GTPBP6, SSBP2, RAP1B, CTNS, LIG3, ACYP2, DEF6, PEX6, ATP6V0E2, KPNA1, SYNJ2, TOX3, MUC8, ACTA2, RPLP2, CASP9, TFE3, DMPK, FER, HLCS, FAM174B, EXOSC2, METTL9, TBL1X, KIAA0319L, LGALS8, AGPAT4, CCHCR1, CAMK1G, TRAPPC9, ZRSR2, SRRD, PIM2, RAB29, FGF5, SEC63, MMP12, BATF3, ALDH2, KRT35, STOML1, ARHGEF40, HDLBP, WIPI1, PTGDR2, NCLN, PCDH1, MORC2, MYCL, CDKN1A, MAN1C1, RASL10A, TSPAN8, GARRE1, PRPH, DLC1, EXT2, ARPC2, RER1, ARSL, NKTR, TAF5L, FHIP2B, RUNX2, TRADD, GRK2, PEX16, KDM6A, PPP4C, UBE2D4, MPC1, PANX1, TRAPPC2, ARHGAP45, RBM10, ARRB1, EIF1AX, EMC1, P2RY6, FBXO46, TECPR2, TBC1D8B, TAF6L, CAB39L, SH3BP5, TBC1D13, SOD3, STOM, COQ8A, THBD, KANSL3, NUTF2, MBP, PRMT2IP, IER2, PHKA2, LYPD1, ANKMY1, DUS2, CYLD, BCS1L, TCF4, NPM1, STS, SLC12A3, KDM5D, SGSM3, HNRNPH1, GNRHR, MT1G, PABPC3, FSD1, IFIT2, UBE2L3, LLGL2, GATAD1, ATG13, STUB1, TPT1, TNIK, TRMO, SEMA4C, AKT3, TXNL4B, RPL6, ARG2, ZNF277, SNUPN, PGM3, JADE2, RPS4X, SLC25A3, UBA1, FGFR1, TMEM254, CFTR, AKAP1, FAM114A2, CDYL, PLEKHA1, PTGIS, PAPSS1, NDUFS7, IPO9, SLC24A1, SYBU, SLCO3A1, FABP5, HIGD1A, ZNF430, N4BP1, TOR3A, ASAH1, NOL7, KLF5, HMGN1, ICAM1, C2orf42, ZNF821, RGS3, LIMCH1, LRRC14, CDC25B, IRF7, HSP90B1, OSBPL1A, APCS, ENPP4, KLHL35, HBE1, CD99, TRMT1, KBTBD2, PRSS23, SH2D4A, PDXK, BTNL2, TRAF1, DMAC2L, CLCN4, MT1H, CDCP1, NACA, CSNK2A1, JMJD6, SDHD, EIPR1, RBBP7, SPDEF, PDK2, CEP250, CD84, ARPC4, GMEB2, GPR27, SRP72, HSPA4, GPR35, ACSL6, BCORL1, PPIL2, STC1, SNRPC, PTPN6, XBP1, ARF3, IFFO1, SF3B1, CDC42SE1, SRSF11, TEDC2, TOM1L1, VPS45, DNAJC11, BNIP1, POLR1C, DDX3Y, ACAP1, MAP2K4, RPH3AL, RRP12, GNAZ, POLD4, CYP3A4, LGALS3, GUCY1B1, CCND2, C4BPA, CERS4, VCL, RPH3A, YBX1, FAM162A, NABP2, ELAVL1, LGALS4, GALNT12, ART1, OAT, ACKR2, RPL15, POLR2K, SOBP, MT1F, EPPK1, PGK1, PPP1R2C, WFDC1, H6PD, SCUBE2, HMGXB4, DUSP4, VASH1, FGF9, EIF1AY, CDC25C, RHD, SDC2, PCYT2, MCM2, ATP5PD, TUBB, RTN4, EGFR, TCEA1, NPLOC4, ALDH1A1, CALML3, ZNF142, B4GALT1, IRF4, SETD3, RPRD2, TNIP2, CDK1, CST4, TRAK1, HFE, PSEN2, TMEM186, PDIA4, ALDH1A3, FOLR1, ADNP2, PRKCQ, MAPK10, SMC1A, H2AX, KIF5B, DPYSL4, KCNJ14, ABCC4, CFLAR, BTRC, PTBP1, PIM1, TCF7L2, LRP6, AVPR2, ZSCAN32, MPPE1, GPR75, PNPLA4, CELA3A, FRY, NUCKS1, CD164, CGGBP1, RBM47, SCN8A, COL1A2, HEATR1, TRAF5, WWC1, PML, DLGAP1, ANKLE2, TRAPPC8, TUG1, PLAGL2, SAFB, CARHSP1, TSR3, ARSD, SORL1, AIF1
Column: 41598_2019_54051_MOESM2_ESM.xlsx-S3_probe_sex-Unnamed_7
Caption: that were significantly associated with smoking status and sex are shown in Supplementary Tables **2**  Supplementary Tables

Paper: PMC6879662 (part 1 of 2)
